Paper: PMC5362243
Source: Rummagene, which extracts columns of genes from supplementary tables. Genes are given as human symbols even where the study used another organism, and not in the table's order.

Column: pgen.1006659.s024.xlsx-IL33_locus-Unnamed_7
Caption: Association summary statistics are provided in supplementary tables for the IL33 locus (**S18 Table**)  Associations of sequence variants in a 800kb region centered on IL33 (chr9:5.8–6.6Mb (hg38) with eosinophil counts in 103,104 Icelanders.Shown are results with P<0.05.(XLSX)  Click here for additional data file
Genes (8): BRD10, ERMP1, GLDC, IL33, MLANA, RANBP6, TPD52L3, UHRF2

Column: pgen.1006659.s025.xlsx-IL1RL1_locus-Unnamed_7
Caption: provided in supplementary tables for the IL33 locus (S18 Table) and the IL1RL1 locus (**S19 Table**)  Associations of sequence variants in a 800kb region centered on IL1RL1 (chr2:101.9–102.7Mb (hg38) with eosinophil counts in 103,104 Icelanders.Shown are results with P<0.05.(XLSX)  Click here for additional data file
Genes (9): IL18R1, IL18RAP, IL1R1, IL1R2, IL33R, IL36R, SLC67A2, SLC9A2, SLC9A4
